Paper: PMC10784360
Source: Rummagene, which extracts columns of genes from supplementary tables. Genes are given as human symbols even where the study used another organism, and not in the table's order.

Column: 43032_2023_1334_MOESM2_ESM.docx-2-Antibody
Caption: using the qScript cDNA SuperMix (Quanta Biosciences #95,048) and primers listed in Supplementary Table **S1**  Supplementary file2 (DOCX 28 KB)
Genes (9): CDX2, GATA2, GATA3, GCM1, KRT7, POU5F1, TFAP2A, TFAP2B, TFAP2C
